Source: Rummagene, which extracts columns of genes from supplementary tables. Genes are given as human symbols even where the study used another organism, and not in the table's order.

Genes (19): PPARG MLXIP YY1 CLOCK AR TFE3 XBP1 TFEB DDIT3 MITF WT1 ETS2 KLF2 ATF4 TP53 MYC PPARA PEG3 CREB1
Column: MOL2-15-327.nxml--TF
Caption: TF network, which drives specific and context‐dependent transcriptional programs. So far, little information (Table **2**)  Regulatory circuits between TFEB and other TFTF expression regulated by TFEB aATF4DDIT3WT1TP53TF regulating TFEB expressionARCREBETS2KLF2MYCPPARAPPARGTFEBXBP1TF cooperating with TFEB in regulating gene expressionCLOCKFOXOMITFMONDOANF‐κBPEG3SMAD‐4STAT 3TFC4TFE3YY1

Paper: PMC7858119
